Paper: PMC12618074 (part 2 of 2)
Source: Rummagene, which extracts columns of genes from supplementary tables. Genes are given as human symbols even where the study used another organism, and not in the table's order.

Column: jci-135-180927-s159.xlsx-Figure_4-Unnamed_25
Genes (149): ABHD5, ACTN4, AFF4, AHI1, ANKHD1, ANKRD11, ANKRD12, ANKRD28, ARGLU1, ARIH1, ASH1L, ATOSA, ATP13A3, ATP2A2, BCL2, BDP1, CAPN8, CCNL1, CDHR3, CHD2, CHORDC1, CNKSR3, COPA, CPEB4, DDX17, DDX39B, DDX3X, DLG5, DNAAF1, DNAJA4, DNAJB11, DNAJC7, EEIG1, EVL, EWSR1, F11R, FAM133B, FAM53C, FASN, FGFR1, FLNA, FNIP1, FOXP1, FUS, GLS, GOLGB1, GPBP1, GRIA2, HAPSTR1, HNRNPA2B1, HNRNPH1, HNRNPU, HSPD1, HSPH1, IFRD1, IKZF2, INTS6, ITGA5, JARID2, KCNK6, KDM5B, KDM6B, KMT2A, LDLR, LONP2, LUC7L3, MACF1, MAT2A, MDM4, MED13L, MIDEAS, MKNK2, MSI2, MT-ATP6, MT-ATP8, MT-CO1, MT-CO2, MT-CO3, MT-CYB, MT-ND1, MT-ND2, MT-ND3, MT-ND4, MT-ND4L, MT-ND5, MT-ND6, MXD1, N4BP2L2, NEK10, NFAT5, NFIA, NFKBIZ, NKTR, NUDT4, NUFIP2, PABPN1, PDLIM3, PER1, PGGHG, PIAS2, PLCG2, PLK3, PNISR, PNN, POLR2J3, PPP1R10, PPP1R15B, PSD3, RAB11FIP1, RBM5, RBM6, RNPS1, SEC31A, SEMA3B, SEMA4A, SF1, SFPQ, SLC20A1, SLC25A37, SLC25A44, SLC38A2, SLC5A3, SMAD7, SMG1, SPAG9, SPEN, SPTAN1, SREBF1, SREK1, SRSF4, SRSF6, STAT3, SYP, TPM4, TRA2A, TRA2B, TSPYL2, TUFT1, TUG1, UBE2H, VCL, VMP1, WEE1, WSB1, ZBTB20, ZBTB43, ZFYVE16, ZNF207, ZNF292

Column: jci-135-180927-s159.xlsx-Figure_4-Unnamed_37
Genes (1175): A2M, ABL2, ACADVL, ACKR1, ACKR3, ACP5, ACSL1, ACSL3, ACTA2, ACTB, ACTN1, ACTN4, ACTR2, ACTR3, ADAMTS1, ADAMTS4, ADGRL4, ADM, AEBP1, AFF4, AHNAK, AHR, AHSA1, AIF1, AKAP12, AKAP13, AKIRIN2, ALOX5AP, ANAPC16, ANGPTL4, ANKH, ANKRD10, ANKRD11, ANKRD12, ANKRD28, ANP32B, ANXA1, ANXA2, ANXA5, AP1S2, AP2M1, AP2S1, APLP2, APOC1, APOC2, APOE, APOLD1, APP, AQP1, ARC, ARF6, ARFGAP3, ARGLU1, ARHGDIA, ARHGDIB, ARID5B, ARIH1, ARL4A, ARL4C, ARL5A, ARL6IP4, ARL6IP5, ARL8B, ARLN, ARPC1B, ARPC2, ARPC3, ARPC4, ARPC5, ARRDC3, ATF3, ATF4, ATP13A3, ATP1A1, ATP1B3, ATP2B1, ATP5F1B, ATP5F1C, ATP5F1D, ATP5F1E, ATP5MC3, ATP5ME, ATP5MG, ATP5MJ, ATP5MK, ATP5PB, ATP5PF, ATP5PO, ATP6AP2, ATP6V0C, ATP6V0D1, ATP6V1B2, ATP6V1F, ATP6V1G1, AZIN1, B2M, B3GNT5, BAG3, BANF1, BASP1, BAX, BAZ1A, BBLN, BCL2A1, BCLAF1, BGN, BLOC1S1, BMPR2, BNIP3L, BPTF, BRD4, BRI3, BTG1, BTG3, BZW1, C11orf58, C11orf96, C19orf53, C1QA, C1QB, C1QC, C1R, C1S, C1orf162, C3, C5AR1, C6orf62, CACYBP, CALCRL, CALD1, CALM1, CALM3, CALR, CALU, CAP1, CAPG, CAPN2, CAPNS1, CAPZA1, CAPZA2, CAPZB, CAST, CAV1, CAVIN1, CAVIN3, CCDC107, CCDC59, CCDC80, CCDC85B, CCDC88A, CCL2, CCL20, CCL3, CCL3L1, CCL4, CCL4L2, CCN1, CCN2, CCN5, CCNH, CCNI, CCT4, CCT5, CCT8, CD14, CD151, CD163, CD164, CD36, CD44, CD52, CD53, CD55, CD59, CD63, CD68, CD74, CD81, CD83, CD9, CD93, CD99, CDC37, CDC42, CDC42EP3, CDK2AP1, CDKN1A, CDV3, CEBPB, CELF2, CFD, CFL1, CFLAR, CHCHD10, CHD1, CHD2, CHMP1B, CHORDC1, CHURC1, CIAO2B, CITED2, CKLF, CLDN5, CLEC11A, CLEC2B, CLEC7A, CLIC1, CLIC4, CLK1, CLTA, CLTB, CLTC, CMTM6, CNBP, CNN3, COL12A1, COL14A1, COL15A1, COL18A1, COL1A1, COL1A2, COL3A1, COL4A1, COL4A2, COL5A1, COL5A2, COL6A1, COL6A2, COL6A3, COMMD6, COMT, COPE, COTL1, COX16, COX5A, COX5B, COX6B1, COX7A2L, COX7B, COXFA4L2, COXFA4L3, CPE, CPVL, CREBRF, CREG1, CREM, CRIP2, CRISPLD2, CRYAB, CSDE1, CSNK1A1, CSNK2B, CSRNP1, CSRP1, CST3, CSTB, CTHRC1, CTNNA1, CTNNB1, CTSA, CTSB, CTSC, CTSD, CTSH, CTSK, CTSL, CTSS, CTSZ, CXCL12, CXCL16, CXCL2, CXCL3, CXCL8, CXCR4, CYB5R3, CYBA, CYCS, CYP1B1, CYRIB, DAB2, DAZAP2, DCN, DDAH2, DDIT4, DDX21, DDX24, DDX39B, DDX3X, DDX5, DDX6, DEDD2, DEGS1, DEK, DLC1, DNAJA1, DNAJB1, DNAJB4, DNAJC3, DNAJC7, DNAJC8, DNTTIP2, DPYSL2, DRAP1, DSE, DST, DUSP1, DUSP2, DUSP6, DYNC1H1, DYNLRB1, ECH1, EDF1, EEF1A1, EEF1B2, EEF1D, EEF1G, EFEMP1, EFHD2, EFNB2, EID1, EIF1, EIF1AX, EIF1B, EIF2S2, EIF3A, EIF3D, EIF3E, EIF3F, EIF3G, EIF3I, EIF3J, EIF3K, EIF3M, EIF4A1, EIF4A3, EIF4B, EIF4E, EIF4G2, EIF4H, EIF5, EIF5A, EIF6, ELF1, ELL2, ELOC, EMP1, EMP3, ENG, ENO1, ENY2, EPAS1, EPC1, EPS8, EREG, ERP44, ETF1, ETFB, ETS1, ETS2, EVA1B, EWSR1, FABP4, FABP5, FAM107B, FAM133B, FAU, FBLN1, FBLN2, FBN1, FCER1G, FCGR2A, FCGR3A, FCGRT, FGFR1, FGL2, FILIP1L, FKBP1A, FKBP8, FLNA, FLT1, FN1, FNDC3A, FNDC3B, FNIP1, FNIP2, FOSB, FOSL2, FOXO3, FOXP1, FSTL1, FTL, FUS, FXR1, FXYD5, G0S2, G3BP1, GABARAP, GABARAPL1, GADD45A, GADD45B, GADD45G, GADD45GIP1, GAPDH, GDI2, GEM, GJA1, GLIPR1, GLS, GMFG, GNA13, GNAI2, GNAI3, GNAQ, GNB1, GNG10, GNG11, GNG5, GPBP1, GPCPD1, GPNMB, GPR183, GRB2, GRN, GSN, GSTO1, GSTP1, GTF3A, GTF3C6, GUK1, GYPC, H2AZ1, H3-3B, HADHA, HAPSTR1, HBEGF, HCST, HDLBP, HES1, HES4, HEXA, HEXB, HIF1A, HIGD2A, HLA-A, HLA-B, HLA-C, HLA-DMA, HLA-DMB, HLA-DPA1, HLA-DPB1, HLA-DQA1, HLA-DQB1, HLA-DRA, HLA-DRB1, HLA-DRB5, HLA-E, HM13, HMGA1, HMGB1, HMGB2, HMGN3, HNRNPA0, HNRNPA1, HNRNPA2B1, HNRNPA3, HNRNPC, HNRNPD, HNRNPDL, HNRNPH1, HNRNPH3, HNRNPK, HNRNPM, HNRNPR, HP1BP3, HSP90AA1, HSP90AB1, HSPA1A, HSPA1B, HSPA4, HSPD1, HSPE1, HSPG2, HSPH1, HTRA1, HTRA3, ICAM1, ID1, ID2, ID3, IDS, IFI16, IFI27, IFI27L2, IFI30, IFI6, IFITM2, IFITM3, IFNGR1, IFNGR2, IFRD1, IGFBP3, IGFBP4, IGFBP5, IGFBP6, IGFBP7, IL1B, IL1R1, INHBA, INSIG1, INSR, INTS6, IQGAP1, IRF2BP2, ISCU, ISG15, ISLR, ITGA5, ITGAV, ITGAX, ITGB1, ITGB2, ITM2B, JAG1, JAK1, JARID2, JMJD1C, KCTD12, KDELR1, KDELR2, KDM6B, KHDRBS1, KIF5B, KLF10, KLF2, KLF4, KLF6, KLF9, KMT2E, KPNA4, KPNB1, KRT10, LACTB, LAMA4, LAMP1, LAMTOR1, LAP3, LAPTM4A, LAPTM5, LCP1, LCP2, LDHA, LDHB, LEPROT, LGALS1, LGALS3, LGMN, LHFPL6, LIMS1, LIPA, LITAF, LMAN1, LMCD1, LMNA, LPP, LRP1, LRRFIP1, LSP1, LST1, LUC7L3, LUM, LUZP1, LY96, LYZ, MACF1, MAFB, MAP1B, MAP2K3, MAP3K2, MAP3K8, MAP4K4, MAPRE1, MARCKS, MAT2A, MBNL1, MCAM, MCL1, MED13L, MEDAG, MEF2A, MEF2C, METAP2, METRNL, MFAP5, MFGE8, MFSD1, MGAT1, MGST3, MICOS13, MIDN, MMP11, MMP13, MMP14, MMP2, MMP9, MOB1A, MORF4L1, MRPL18, MRPL33, MS4A6A, MS4A7, MSN, MSR1, MT1E, MT1M, MT1X, MT2A, MTCH1, MTPN, MXRA8, MYADM, MYDGF, MYH9, MYL12A, MYL12B, MYL6, MYL9, N4BP2L2, NAA50, NACA, NAMPT, NANS, NAP1L1, NASP, NBL1, NCOA7, NDRG1, NDUFA11, NDUFA12, NDUFA6, NDUFB7, NDUFB8, NEDD8, NEDD9, NFAT5, NFE2L2, NFIB, NFIL3, NFKB1, NFKBIA, NHERF2, NICOL1, NME2, NNMT, NOL7, NOP10, NOP53, NPC2, NR2F2, NR3C1, NR4A1, NR4A2, NR4A3, NRARP, NRP1, NRP2, NUCB1, NUCKS1, NUCLEOLIN, NUDT4, NUFIP2, OAZ1, OGFRL1, OLR1, OS9, OSBPL8, OST4, OSTC, OTUD1, PA2G4, PABPC1, PABPC4, PABPN1, PAK2, PALLD, PALM2AKAP2, PAPOLA, PARP14, PCBP1, PCBP2, PCOLCE, PDCD5, PDE4DIP, PDGFRB, PDIA6, PDK4, PDLIM1, PDLIM5, PDXK, PEA15, PECAM1, PELI1, PER1, PFDN5, PFN1, PGAM1, PGLS, PHACTR1, PHB1, PHB2, PHLDA1, PI16, PICALM, PIK3R1, PIM3, PKM, PLA2G2A, PLAC9, PLAU, PLAUR, PLCG2, PLD3, PLEC, PLEK, PLEKHB2, PLIN2, PLK2, PLPP1, PLPP3, PLSCR1, PLTP, PLVAP, PLXDC2, PMEPA1, PMP22, PNISR, PNN, PNP, PNPLA8, PNRC1, PNRC2, POLR1D, POMP, POSTN, PPIB, PPIC, PPIF, PPIG, PPP1CA, PPP1CB, PPP1CC, PPP1R12A, PPP1R14B, PPP1R15A, PPP1R15B, PPP1R2, PPT1, PRDX6, PRG4, PRKAR1A, PRNP, PRPF38B, PRPF40A, PRRC2C, PRRX1, PSAP, PSMA1, PSMA4, PSMA6, PSMA7, PSMB1, PSMB2, PSMB3, PSMB6, PSMB7, PSMB8, PSMB9, PSMD12, PSMD7, PSME1, PSME2, PTBP1, PTGER4, PTGES3, PTMA, PTMS, PTPN1, PTPRC, PTPRE, PTTG1IP, PYCARD, QKI, RAB10, RAB11A, RAB14, RAB1A, RAB21, RAB2A, RAB31, RAB5C, RAB5IF, RAB7A, RABAC1, RAC1, RALA, RAMP2, RAN, RANBP2, RAP1A, RAP1B, RAP2B, RARRES1, RARRES2, RASGEF1B, RB1CC1, RBBP6, RBM25, RBM3, RBM39, RBM5, RBM8A, RBMS1, RBMX, RBP7, RBPJ, RBX1, RDX, REL, REX1BD, RGCC, RGS1, RGS10, RGS16, RGS2, RHEB, RHOA, RHOC, RILPL2, RNASE1, RNASEH2C, RNASEK, RNASET2, RND3, RNF130, RNF7, RNH1, RNPS1, ROCK1, RPL10, RPL10A, RPL11, RPL12, RPL13, RPL13A, RPL15, RPL17, RPL18A, RPL19, RPL21, RPL22, RPL22L1, RPL23, RPL23A, RPL26, RPL27, RPL27A, RPL28, RPL30, RPL31, RPL32, RPL34, RPL35, RPL35A, RPL36, RPL36A, RPL36AL, RPL37, RPL37A, RPL38, RPL39, RPL4, RPL41, RPL5, RPL6, RPL7, RPL7A, RPL9, RPLP0, RPLP2, RPS10, RPS11, RPS12, RPS13, RPS14, RPS15, RPS15A, RPS16, RPS17, RPS18, RPS19, RPS2, RPS20, RPS21, RPS23, RPS24, RPS25, RPS27A, RPS27L, RPS28, RPS29, RPS3, RPS3A, RPS5, RPS6, RPS7, RPS8, RPS9, RRAD, RRBP1, RSL24D1, RSRC2, RSRP1, RTN4, RTRAF, RUNX1, RWDD1, RYBP, S100A10, S100A11, S100A4, S100A6, S100A9, SAP18, SAR1A, SAT1, SAT2, SBDS, SCAF11, SCARB2, SCP2, SDC2, SDCBP, SDS, SEC11A, SEC14L1, SEC31A, SEC61B, SEC61G, SELE, SELENOF, SELENOH, SELENOS, SELENOW, SEM1, SEPTIN2, SEPTIN7, SERBP1, SERF2, SERINC1, SERPINB1, SERPINB6, SERPINB9, SERPINE1, SERPINF1, SERPING1, SERPINH1, SERTAD1, SET, SF3B1, SF3B5, SF3B6, SFPQ, SFRP2, SFRP4, SGK1, SH3BGRL3, SH3BP5, SH3GLB1, SIVA1, SKIL, SLC11A1, SLC16A10, SLC20A1, SLC25A3, SLC25A37, SLC25A5, SLC25A6, SLC2A3, SLC38A2, SLC3A2, SLC5A3, SLIRP, SLTM, SMAD7, SMG1, SNRPB, SNRPB2, SNRPD2, SNRPF, SNRPG, SNX3, SNX6, SNX9, SOCS3, SOD2, SOD3, SON, SOX4, SPAG9, SPARC, SPARCL1, SPATS2L, SPCS3, SPEN, SPI1, SPP1, SPTBN1, SRGN, SRI, SRP14, SRP72, SRRM1, SRRM2, SRSF10, SRSF2, SRSF3, SRSF4, SRSF5, SRSF7, SSB, SSR3, STC1, STIP1, STMN1, STMP1, STOM, SUMO1, SUMO2, SUMO3, SWAP70, SYF2, SYNCRIP, TACC1, TAF1D, TAF7, TAGLN, TAMALIN, TAPBP, TCEAL9, TCF25, TCF4, TCP1, TENT5A, TGFB1, TGFBI, TGFBR2, TGIF1, TGOLN2, THBD, THBS1, THBS2, THY1, TIMP1, TIMP2, TIMP3, TIPARP, TLE5, TLN1, TM9SF3, TMEM123, TMEM14C, TMEM50A, TMOD3, TMSB10, TMSB4X, TNC, TNFAIP3, TNFRSF12A, TOMM5, TOMM7, TPI1, TPM1, TPM2, TPM3, TPM4, TPP1, TPT1, TRA2A, TRA2B, TRAM1, TRAPPC1, TRAPPC5, TREM2, TRIR, TSC22D1, TSC22D2, TSC22D3, TSPO, TSPYL2, TUBA1A, TUBA1B, TUBA1C, TUBB, TUBB2A, TXN, TXNIP, TXNL1, TYMP, TYROBP, UACA, UAP1, UBA52, UBALD2, UBC, UBE2B, UBE2D3, UBE2L3, UBE2N, UBE2R2, UBE2V1, UBL3, UBXN1, UFM1, UGCG, UPP1, UQCRB, UQCRFS1, UQCRH, UTRN, UXT, VAMP5, VAPA, VASP, VCAM1, VCAN, VCL, VCP, VDAC2, VEGFA, VIM, VKORC1, VMP1, VPS29, VWF, WAC, WASF2, WDR1, WNK1, WSB1, WTAP, WWTR1, XRN2, YBX1, YBX3, YME1L1, YPEL5, YWHAB, YWHAH, YWHAQ, YWHAZ, YY1, ZBTB43, ZBTB7A, ZC3H15, ZC3HAV1, ZEB2, ZFAND5, ZFP36, ZFP36L1, ZFP36L2, ZFYVE16, ZNF207, ZNF267, ZNF331, ZNF706, ZYX
